Gene lists read by software from the paper's tables and supplementary files (Rummagene). Names were converted to human gene symbols, whatever the organism studied; row order is not kept.

Genes (6): CDKN2A COL3A1 GAPDH IL6 MMP3 TP53
Column: 12864_2025_12469_MOESM1_ESM.docx-0-Genes

Genes (7): AWAT1 IRX6 KRTAP4-2 MOGAT1 NCF4 PNPLA5 WNT3A
Column: 12864_2025_12469_MOESM1_ESM.docx-1-DEGs_HAGR

Genes (19): BICC1 CDC14B CDC14C CFAP69 CTSO CYBRD1 DSEL IGIP IL6ST KCNK2 NIPAL2 PLSCR4 PROS1 RECK SERPING1 SESN1 SLC25A27 SVEP1 TTC39C
Column: 12864_2025_12469_MOESM1_ESM.docx-1-WGCNA

Genes (12): ANKRD18B ATL1 CLDND2 CRACR2A NEFH OLFM1 OR2C3 PURG PYCR1 RANBP17 XKR6 ZNF354C
Column: 12864_2025_12469_MOESM1_ESM.docx-1-LASSO_SVM

Genes (29): ANKRD18B ATL1 BICC1 CDC14B CFAP69 CLDND2 CRACR2A CTSO CYBRD1 DSEL IGIP IL6ST KCNK2 NEFH NIPAL2 OLFM1 PLSCR4 PROS1 PURG PYCR1 RANBP17 RECK SERPING1 SESN1 SLC25A27 SVEP1 TTC39C XKR6 ZNF354C
Column: 12864_2025_12469_MOESM1_ESM.docx-1-Final_32_genes

Paper: PMC12875025
